Gene lists read by software from the paper's tables and supplementary files (Rummagene). Names were converted to human gene symbols, whatever the organism studied; row order is not kept.

Genes (745): GAP43, CCDC87, IRX4, H2BC18, TMTC3, KIF4A, H3C15, M1AP, CBX3, CMSS1, CCL3L3, CCNF, ITGB6, KNTC1, CHEK1, CDC25B, SORCS2, MCM4, GINS2, MMP14, TENM3, CXCL6, H2BC14, SERPINH1, CCL4L2, MGME1, COL22A1, TIMELESS, CENPN, PRC1, DDIAS, ADAMTS6, LAMA3, H2AC4, MFHAS1, IGSF1, UBE2T, PTTG1, LRAT, PCDHB12, CLEC12A, STIL, MSANTD3-TMEFF1, NETO1, POGLUT2, RANBP1, PKP1, AFF2, CENPL, PCNA, H3C14, BICD2, IGF2BP2, PSMD14, SNAI2, XIRP1, EMX1, EEF1AKMT4, DEPDC1, APOC1, PDLIM7, NRG1, DACT2, RAB32, SMS, MPPED1, MLLT11, LRRC15, MCM10, SEMA3C, MCM2, FBXO45, PFKFB4, TK1, TEAD2, MAP6D1, C12orf56, TFR2, COL1A1, DMKN, IL11, SPRR1B, PPP4R4, MMP10, E2F1, COL3A1, LAMC2, CCN6, VAX2, ITGAV, CDSN, GBP7, SESN3, DLX5, DMP1, GOLGA7B, TOPBP1, GRIN2D, H2AC13, TICRR, KRT16, CCNB1, ORC1, GJA1, TMEM45A, SCN2A, CGAS, SLC47A2, SPRED3, HOXC13, DEPDC1B, NCAPH, GPR161, DCBLD2, MCM7, PLA2G3, ISG15, NEIL3, ADAMTS14, POMC, ZWINT, UHRF1, KIF26B, TROAP, CLEC5A, NCF2, MND1, GPR15LG, ASTN2, PTGFRN, DUSP9, SQLE, PNPLA1, RPE65, SDK2, MICAL2, ATP1B3, SOX12, BMP1, KIFC1, PHLDB2, ASPM, VRK1, PLA2G4D, MMP3, H3C10, HERC5, BEND6, ITGA6, NT5DC4, CCNB2, CYP19A1, LYPD5, TRIP13, SPINDOC, LAMP5, CCNE1, OLR1, ACOT7, SPP1, PRNP, CHODL, CLEC4D, TPX2, KIF2C, PTH2R, MB21D2, SPRR2G, MMP12, TUBB3, SLC9A2, BMAL2, INA, MYO3B, DNMT3B, SYNGR3, APOL1, DTL, COL4A2, NPR3, NPY4R, EGFL6, TDRD5, EXO1, ZWILCH, H4C11, FN1, ZIC5, CXCL14, H4C14, CSE1L, THSD1, FEN1, ASPN, COL5A1, KRT1, H3C13, CDK2, ZAN, CKS1B, H2AC12, SKA1, PILRA, MSANTD3, SLC15A1, CKS2, SNAPC1, MT1E, AJUBA, GDPD2, POSTN, CCDC86, SPC25, FLRT3, RAD51AP1, APOBEC3A, MYCL, FAM111B, ABL2, ALG3, PAK5, NPTX2, IL36B, LORICRIN, GPC2, PCYT1B, GBP1, B4GALNT1, DNA2, LOXL2, HOXC9, P4HA2, SHCBP1, WDR62, MSI1, ORC6, MYO10, DCBLD1, CDCA5, CALB1, MRPL47, NOCT, STON2, CHIT1, NRIP3, AKR1C2, COL7A1, DSC1, COL24A1, MCM8, LAMB3, CACNA1B, UPP1, TMEM158, GJA3, CCN4, HOXB6, JAG1, TFRC, FSCN1, ACTL6A, SH2D5, HKDC1, TREM1, RBP1, PFN2, SLC24A2, ADAMTS12, UCHL1, KLK9, AMIGO2, H2AC21, SLC6A11, NCAPG2, RNF168, SLCO1B3, NDUFB9, WNT7B, MMP13, KCNA7, DSG1, SPAG5, RDH16, SPRR4, DNAH17, PSMD2, PLAAT1, CDT1, FPR2, PPBP, ENAH, H4C15, SCG5, GJC1, ELAVL2, CLMB, PMEPA1, LRP12, SEZ6L2, MYO1B, FBXO5, CDCA3, IL36RN, KRT76, COL8A1, EXT1, FGD6, CLEC1B, NETO2, BARX1, NUP107, FBLIM1, TTYH3, LAMP3, SOX4, DUSP14, SLC7A8, KRT17, MMP1, H2BC5, DLX1, FABP4, POTEF, PCDHB11, CHTF18, MYBL2, ENPEP, SPRR2A, CHST2, SEPTIN3, INHBA, SCN9A, AREG, ESPNL, IL13RA2, PCDHB9, CYP26A1, PLEKHG4B, TUBA1C, FRAS1, PWWP3B, G0S2, LEMD1, HIF1A, COL27A1, GALNT18, NCAPD2, CCNA1, STRIP2, KNSTRN, TCHH, BUB1, MSN, NEFH, COL12A1, HES2, DSPP, PTK7, C6orf141, SPINK14, FANCI, TSPAN10, PCDH15, ADTRP, CORO6, SLCO1A2, BRCA1, GINS4, RAD51, H1-2, FST, LGALS7B, ECT2, PTGS2, POTEE, PCDHB16, EPPK1, TONSL, TMEM132A, WDR53, IFNE, CCL18, SLC35G1, MAGED4B, COL4A1, RAD54L, ADGRB1, H2BC12, CD300E, TOX2, PXDN, IFI30, MAGED4, IFIT1, KLHDC7B, KIF20A, HOXC8, PRR16, SLC6A15, CDH24, CHRNA3, GTSE1, PRELID3A, OASL, WDHD1, KCNS3, CD276, P3H4, ANKRD13B, ZFP57, H2AC7, PDPN, CNGB1, KIF7, MEIOB, FPR3, FZD6, PLK1, GABRQ, ADGRE1, WNT10A, BOP1, HOMER3, SHISA2, RGS4, FADD, APLN, MRPL13, MEST, HELLS, MCM5, HROB, CD101, EFNB1, TM4SF19, CELSR3, OLFML2B, IGF2BP3, PNLIPRP3, MMS22L, FSIP2, MMP11, NTRK2, FCGR3A, RFC4, ARTN, NREP, ALOXE3, PLAU, SERPINE1, KLK6, FANCB, KLK5, IGSF3, GPR158, YEATS2, CDR2L, PCDH7, ONECUT2, TNNT2, CBX2, CDH2, CNGB3, SPATA22, CXCL11, ZIC2, COL11A1, HORMAD1, CIP2A, COL5A2, CD200R1L, SYCP2L, ADAMTS2, GMNN, FFAR2, LDHA, NEMP1, ATAD2, NOTUM, PNLDC1, SERPINB4, FNDC1, PPP1R1C, HOXD11, P3H2, PLAG1, RECQL4, LAPTM4B, STC2, NPSR1, LAMA1, POU6F2, FEZ1, BMP2, ACP7, ARSI, PPIF, DBF4, OR1J2, SERPINB12, SLC3A2, PROK2, CLEC11A, DSC3, RSAD2, KLK14, H2AC16, CPNE7, IQCJ-SCHIP1, COL4A6, SLC39A6, KIF14, SYT1, SLC39A4, CYP27B1, MCM6, NPNT, PRPF4, ATP13A3, LRP8, STAC, KIF18A, MTBP, FOXP3, DCAF13, ZNF114, HK2, SNX10, HOXC6, SIGLEC12, SPINK6, TRPV3, AJAP1, H2AC14, SLC6A8, UBE2S, IL36G, CAMK2A, FOXM1, NEDD4, RAG1, HS6ST2, ARHGAP11A-SCG5, CTSV, BCL2L10, MYO5A, C1QTNF12, MSX2, THBS2, HPRT1, UBE2C, ALPK2, CENPW, H2BC13, HOXD1, AFAP1L2, MAP3K21, HTRA3, EME1, LUM, IL12RB2, XCL1, TMC7, ANO1, PLAUR, CENPA, CXCL9, TNFRSF12A, USB1, ACVR1C, LCTL, PBK, CDC45, COLGALT1, TNFRSF9, BLM, ACTN1, DSCC1, SCO2, WNT2, SNRPB, EEF1AKMT4-ECE2, GSDME, CPXM1, PLEKHG4, SLC2A1, MAD2L1, SLC13A5, ACTRT3, CTHRC1, PLXNA1, CCND2, GPR84, AKR1C3, TNIP3, TMEFF1, PLPP4, CHRNA5, E2F7, TNFRSF11B, MEX3A, WFDC12, TDRP, CXCL5, ADAMTS20, GJB6, GSTM1, CLDN17, LGALS7, SALL4, ULBP3, DPF1, KPNA2, KCNQ5, NLRP10, CSMD2, MXRA5, TEAD4, C9, IGFL4, BIRC5, SPC24, SAPCD2, CDCA4, CCL11, CEP55, MAPK6, CENPM, PI15, FABP5, PTHLH, PKMYT1, RCN3, KANK4, HAP1, TGFB2, FOXRED2, HSD17B6, FBN2, LMAN1L, JAG2, SPOCD1, OR13H1, FJX1, MAPK12, FCER1G, SYT14, PNPLA3, B4GALNT4, HSPA6, HOXD10, SLC44A1, SCHIP1, HECW1, CD80, CDC6, NPM3, MCM3, MTCL1, H2AC11, FZD7, VSIG1, HOXB7, RBL1, LCE3E, CA9, MFAP2, ADAMTS16, RAB31, FAP, ADAM12, PCDH17, GINS1, FGFR4, COCH, GPNMB, AKR1C1, LGR5, CD70, SCN8A, H2AC15, TENM2, CDC25C, AURKA, TDO2, OGDHL, ABCG4, FAM178B, CLCN2, KIF23, EPHB2, PHF24, TRIO, LRFN4, XRCC2, LOC112268016, OLFML2A, TGFBI, FBXO39, NELL2, TREM2, ABCC5, ESM1, COL13A1, IFIT2, GPR176, IL31RA, SYNDIG1, GPRIN1, NXPH4, SMTN, H4C12, CDCA8, PLA2G7, H3C12, CERCAM, CHRNB4, CLSPN, ANKRD62, FERMT1, RHBDL3, DHRS2, SLC16A1, RPTN, PLEK2, KIF3C, CASP14, ANKRD1, MOV10L1, SPRR2F, MKI67, UCN2, KIF11, SPRR2D, CCT5, LRRC8E, FAM89A, VGF, FAM25G, PANX1, FADS1, TEDC2, LYPD1, H2BC11, HAUS8
Column: jcav16p2184s2.xlsx-Sheet1-The_gene_lists_from_the_three_datasets

Genes (2374): CACNG7, FCGR3A, SCN8A, ABCG5, ZIM3, H2BC3, TENM2, H2AC16, GALNT6, CPT1B, LAG3, BNIP5, TDRD6, CHRNB4, GTSE1, ZIC5, H2BC14, PRR9, L1CAM, CALHM6, TNFRSF12A, GABRR2, ULBP1, SOX1, KRT82, HMGB3, MAGEB16, CHIT1, RAD51AP1, MCOLN3, AKR1E2, BTG4, CENPM, ELOVL2, EVX1, TAS2R20, HOXD8, CHRNA9, SLC25A48, IL24, GPR158, MGAT5B, HELLS, AMER3, ESCO2, TYMS, KIF12, H1-7, SYCE2, KIR2DL3, CDHR2, MMP14, FAM89A, NEMP1, GRK7, HSD17B6, STX1A, LAMB3, LETM2, EGFR, CDT1, NLRP10, PRR5L, PPP4R4, H3C7, CTSC, KLF14, SPOCK1, CYP4F11, RUNX3, MYBL1, NDC80, CXCL11, SP8, NID2, G6PC1, GINS4, TRPC5, SEC61G, BORA, LAIR2, CYP27B1, SPDYE2, ADAMTS16, FYB1, SOST, KLRC3, UPB1, HOXD10, LAMC2, NEFL, IL4I1, CCDC198, EMP3, LIN28B, LYG1, MYBL2, FCGR2A, ERVV-1, H4C4, RIMBP3, CENPL, CDKN2A, CGB7, PABPN1L, TEX13C, IL7R, AKAP5, DNA2, EIF2AK2, UCN, DMC1, IL38, STAG3, ZPBP2, ALG3, ASCL2, C20orf144, NUDT11, PABPC1L, SDS, CD72, FAM111B, OR2L3, FOXH1, AJAP1, NETO2, SEPTIN14, PRMT8, ADRB3, LCE2C, PRR20G, IL21R, RIPPLY3, CLDN18, SEMA7A, ODC1, CPN2, ADAMTS14, GALNT18, KIF1A, TAS2R60, H1-5, IL1A, RFX4, TREML1, VGF, MX1, ZCCHC18, TMEM270, CFAP251, HLA-A, ORM1, CKS2, VTN, NTN3, MMS22L, WNT7B, SERPINA10, CERCAM, PRNP, GRP, TMEM229B, PGGHG, ROR2, CRYGN, SLC6A19, TYMP, SEMA4F, USP17L7, IGFBPL1, SLC6A3, SGO2, SLC2A14, MIXL1, AFAP1L2, AMH, MMP1, KCNG3, GSDME, NLRP4, SOCS1, H2BC5, FNDC7, WARS1, H2AC13, PAX2, TENM1, PPP4R3C, SLC52A2, COLEC11, NRM, FNDC3B, AFP, TK1, COL5A1, ANO4, DPPA2, NGF, C5orf58, ZNF716, FAAP24, DGKG, KCNJ4, SLC12A5, HBQ1, GOLGA6L7, AURKB, GSC2, MAGEB6, NXPH4, PDIA2, ERVMER34-1, AKR1C1, IL21, C11orf98, MMP12, PADI6, CNIH2, IFNL3, MARVELD1, TH, C2orf66, LHX3, H2AC18, TMEM89, FBXO39, IQGAP3, OPRM1, TOP2A, H2AC8, CT45A10, COL12A1, SUN3, GALP, SCARF2, CYSLTR2, ADAMTSL2, SCNN1D, TMEM151B, H3C10, PLEKHG4B, EFNB1, F2RL2, IGLL1, APOC3, SP140, ELF4, TENM3, CNTNAP2, KNSTRN, DPF1, SPRR4, PCYT1B, IL37, C1orf167, OBP2A, HJURP, OSCAR, H4C14, CARMIL2, PTPRR, NPTX1, CENPK, ITGA2B, KIF3C, ZG16, SIGLEC12, SPINK1, GRM8, ZC3H12D, ZGRF1, EME1, ENTHD1, H4C2, SLC7A5, RNASE10, KIRREL2, GFI1, TBX4, ODAPH, ZC3H11D, PARP12, FAM170A, CCNA1, TNFRSF8, IFI27, OR6C70, HOXA13, COCH, AKR1C4, AKR1C2, TAF7L, SAGE1, PRKCG, C19orf84, IGF2BP3, FN1, TAF1L, OR6T1, DLX5, ZNF280A, FIRRM, STRA6, RASL11B, PGF, BRSK2, SCLY, MOV10L1, SHOX2, TMC8, SLC35G1, CHN1, NPTX2, MUC3A, LCE1B, KRTAP19-1, SERPINA1, FBXO41, FGF8, RETN, PRAME, SDK1, H1-1, NEFM, HTR3E, OR1I1, GOLGA6L22, MELK, GIP, CES5A, CHRNA5, STC2, SUMO4, COLGALT1, ST8SIA2, TRPC3, TEAD2, KRT75, PIEZO2, CCL20, ADAMTS6, FRG2, A1BG, TFEC, SLC22A6, DNLZ, FAM178B, SLC7A8, ANGPTL3, HOXA9, KIRREL1, DRD5, EVA1A, CD80, H4C8, RTBDN, CA5A, SLC19A1, SCG5, MRPL38, BECN2, KPNA2, DNAH14, PCDHA5, CEACAM20, CLSPN, COL16A1, TEX46, SNCB, PRRT2, THSD1, NPY4R, F2R, IL18BP, MAGEA2B, VSIG1, MEIOB, WDHD1, HTRA1, GOLGA6L6, PTX4, B3GNT4, SOX30, PROC, SPRY4, FCRL4, RTTN, ULBP2, PSG11, SPANXN5, TEX22, POTEG, FGA, IRGC, HKDC1, APOA2, PADI3, CDCA3, RDH16, APBA2, GPR39, ACP4, SPMAP2, TMEFF1, HOXC9, HOXC12, NFE2L3, LCE6A, H2BC13, EN2, FOXL2NB, DMBX1, KRT79, ZNF281, TRIM36, FMNL3, IL22RA2, CPB2, TTLL8, CHPF, PSMC3IP, SMIM36, ROS1, MAJIN, ZP3, TFAP2E, H2BC9, COL4A2, H2BC17, H2BC12L, DGKI, H2AP, DNM1, GUCA1C, KLF17, IZUMO1, CDC6, CDH3, ARHGEF39, SYT5, ACVR1C, PAGE2, SLC11A1, FGL1, RPS10, TRIM15, VCAM1, WFDC12, XRCC3, MYO7B, ECT2, HAGHL, FGFBP2, ISG15, OAS3, PCDHGC5, PTPRD, HOXB13, TMEM156, TREML4, XAF1, COL22A1, MICAL2, ADAM12, FANCB, EMX1, HLA-G, FBN2, PLXNA1, TBX18, ELOA2, MS4A15, PFN2, YJEFN3, AUNIP, COL6A1, COL24A1, KIAA0319, HMX2, ASPN, LRTM2, COL4A6, KCTD19, SULT4A1, VOPP1, FLRT3, TLR6, MS4A10, PDPN, CBY2, MBL2, PSRC1, TBR1, PDCD1LG2, IGF2BP1, C6orf15, NKX3-2, TTBK1, HOXD13, FSTL3, CLEC17A, TDRD9, CPA2, SLCO1B3, SEPTIN3, RUMY3, CHGB, ARHGEF33, GCK, PDXP, LCTL, CCN6, NCAPG, KCNA10, SERPINE2, PCDH7, RAX, C1QL1, PROX2, CSAG1, NPIPB6, POLQ, OR6N1, LRAT, P4HA3, PCDHB6, ANXA13, HRG, APOBEC3B, FABP4, RUFY4, ADAM23, NEFH, OTP, SLC6A13, ANLN, UGT3A2, NAT14, HOXC11, DIAPH3, SPACDR, LGSN, INSM2, FOXL1, TBC1D3E, FGF17, H2BW2, TCF24, ADAMTS15, KRTAP5-6, ZAR1L, MARCHF4, PDZD7, SLC29A4, FGF19, ELAVL2, CDSN, NR2E1, DLL3, TNC, SLC30A10, SLC24A2, DCBLD1, MAGEA1, C1QTNF6, OR56A5, SHISA2, CCN4, GNG8, MMP17, INHA, FSCN1, HES2, FBXO2, ADCY10, TMSB10, ADGRE1, RAB40AL, CCDC187, BEST2, ZNF367, KRT9, STIL, BRDT, CDH11, HEATR9, VIL1, OR2V2, ANKRD33, DOC2A, CD274, SLC18A3, CDK5R2, LILRA6, FOXM1, PIK3CD, SMIM43, SYT1, INSM1, HOXA10, BEND6, CDKN3, CHST7, ONECUT1, POLE2, OCIAD2, PNCK, RECQL4, MCEMP1, RAB40A, ZNF707, TNFSF4, RCN3, RADX, OR9Q1, PKMYT1, PAX5, AARSD1, TMPRSS6, PDE7A, FKBP10, HORMAD1, TTYH3, FJX1, CGAS, EPHB2, SPRN, KIF18B, PDZK1, CALB1, STMN1, LRRC8C, MORN3, BOP1, IGFBP3, NANOS3, RUMY2, GLIS1, SSX1, YEATS2, SLCO1B3-SLCO1B7, MS4A1, H4C5, H3C13, MMP23B, MOGAT3, KASH5, HES4, HAVCR1, CFHR3, IL27RA, MEF2B, TONSL, MAD1L1, RUNDC3A, ABL2, ABCA4, FGD6, PHACTR3, NAV1, TFPI2, TUBA3E, PDGFA, DRD4, FRG2C, TPX2, PSG6, FGG, SEMA5B, CXCL14, GLI2, HOXC6, CACNG2, PAG1, TGFBI, ASIC5, GAD1, ARL14, TMSB15B, CAVIN3, AQP10, OLR1, KRT17, GOLGA8A, FCRL5, LCE2D, NPW, CCDC166, CFHR4, PSG5, AADACL3, TNFSF18, NR5A1, DCAF8L2, PSG1, H2AC17, PAX6, NRCAM, GPR176, CD276, PLD6, MRM2, C16orf95, CAV1, SHCBP1, PLPP4, IGFL3, PAGE1, H3C14, EPYC, CKAP2L, CSPG5, CDX2, SPATA31G1, ASMT, PAM16, BMP10, LSAMP, NPSR1, SEPTIN12, RUMY4, MCM4, WNT2, KRTAP1-5, SLC22A1, ENO2, TOX, ASF1B, LAMP3, NOX5, STON2, QRFPR, CELSR3, TSPAN18, MEFV, ANXA10, SLC9C1, P3H4, NTS, TRPA1, H4C1, TERT, OR11H4, HOXB7, GGTLC1, FOXRED2, DLX6, PAPLN, SLC6A2, PSG3, SPOUT1, SPDYE17, BCAS4, LAT, CCL26, CDCA5, KIF4A, SPDYC, CENPN, OR2L2, ORC1, PPEF1, AMTN, KPLCE, POTEE, CLPS, OR2I1, KHDC1, LILRB4, BTN1A1, SIX3, MUC12, SCN2A, PXYLP1, SSTR2, KCNS1, SLC20A1, KCNQ2, ACOT7, MMP20, RHO, M1AP, PLK1, CENPA, FKBP2, OR51E2, SPEM1, OR52A1, HAS2, ZP4, RPE65, DEFB126, CNTN1, KLRC1, PTTG1, VAX2, IQCM, LRRC15, ECE2, STPG4, PLK4, GPR141, SH2D5, NAT8, CDC25C, BICD1, MAGEA9B, TAGLN3, COL4A1, SAPCD1, CABP7, OR9A4, NLRP5, GPR50, DMP1, FMR1NB, EXD1, NTRK1, LBX2, TMEM114, FGF5, ADGRG7, SIRPG, PTGS2, ST3GAL3, IFIT2, GALNS, CCNP, ELSPBP1, CTRB2, KRTCAP2, FGF3, TEDC2, TNFRSF18, IAPP, SALL4, MS4A14, TMPRSS9, B4GALNT2, XCL1, TNNI3, HOXD9, IL31RA, KIAA1549L, LHB, GABRG3, CSF2, HHIPL1, ERVV-2, BORCS8-MEF2B, ITGAX, STRA8, ZNF80, NEUROG1, PLAC1, PRAC2, CARD11, NCR1, DSCAM, FCRL2, FFAR1, GTSF1, ZYG11A, CYP26A1, TNFSF11, TIMELESS, NOX4, H2BC18, VSTM1, GRIA3, KCNJ18, TMPRSS15, LCE2B, AGRN, HK3, MSH5, SLC2A1, DEPDC1B, ATAD2, JAKMIP3, CCDC42, SLC22A11, SLC6A12, FANCA, HTR2C, CLMB, GOLGA7B, SYCP2, DMRT1, MPP4, EPO, NRIP3, KLF7, TRPC4, CLDN19, ATOH7, PPP1R18, SPATC1, PDIA5, CDK5RAP3, USB1, GPX8, PTPRN, ARSI, CDCA2, ACRV1, HOXA1, MESP2, TMEM145, BMP1, DBF4B, IGF2BP2, GBP1, DDX11, KIF14, IFI30, FGB, PIPOX, SPDYE2B, VCX3B, ETV3L, CRYBA4, SMCP, SIRPB1, MMP28, FOXB1, APLN, UNC13A, DHPS, MPP3, TMEM92, TOX2, ARL6IP4, CABP5, FADS1, RDH8, HOXB8, PRAP1, SPARC, PXDN, PCDHGB2, MATN3, TREM1, CYP26C1, GINS1, POGLUT2, CDH4, FAM167B, SPC24, GPR149, PSG7, TBPL2, MGAT4C, RFC4, CLEC12A, CXCR1, NCAN, JAKMIP2, FHAD1, RGPD2, PTH2R, LINGO2, AMZ1, NUTM1, DRGX, LAMA3, LCE1E, H2BC15, CATSPERT, OR51E1, KRTAP5-7, BMPR1B, LENEP, COL4A5, TREML2, KHDC3L, RIMBP3B, LIMD2, ARSL, CAMKV, ZSCAN10, POLA2, ADAMTS7, PCED1B, MYOCOS, FOLR3, PAGE2B, KLHDC7B, FPR3, GABRD, LCE1D, AHSG, CRYGC, FNDC1, FAM25C, ZFP92, IGDCC3, OASL, KCNMB3, ZIC3, CNGB3, HEY1, TRIM46, NCF2, SPANXN3, SUGCT, TSGA10IP, SHISAL2A, CCDC194, TSPAN16, ZBP1, SERPINA9, ADAMTS20, SH2D4B, ARHGAP4, ASNS, SLC5A2, C11orf86, PLEK2, RAD54L, CCNE2, TAF11L11, TMSB15A, CIP2A, ANGPT2, CNTN5, GOLGA8G, BRS3, KISS1R, WT1, OLFML2A, APOC2, FIBCD1, CXCR5, ASIC2, SULF2, TTC24, CLEC4M, MCM10, ABCC2, HOXC5, CDC20, POU4F1, IFIT1, SLC47A2, CTRB1, DHRS2, FABP6, SOHLH1, RAC2, FXYD3, TMEM132A, PRND, MEST, RAB39A, LIM2, GPR68, OR1J1, CPN1, CACNA1B, MMP16, CHRNA4, SFXN3, SLC2A7, HOXC13, JADE2, GNLY, HOXB5, SLC25A47, CIBAR1, BCHE, FEZF1, DNAH17, ARHGAP11A, IL2RA, CLEC2A, CSTL1, C12orf42, PNPLA1, CENPO, NEUROD2, HLA-F, CLEC4E, PRDM9, CGB3, MICB, FOXI3, ALKBH6, CENPI, KLK4, IL31, TMIGD3, HASPIN, MFHAS1, POU3F2, TPBGL, RAD54B, RETNLB, KYNU, MUC17, EPHA8, SALL1, TINAGL1, TFRC, GPR153, KRT10, HTR1F, MKI67, CCDC150, GAGE1, NT5DC4, EOMES, EPSTI1, CASP14, TGFBR3L, APOC1, VCAN, GOLGA6L2, TMEM200A, CLEC2L, IZUMO2, HEYL, AMIGO2, B4GALNT1, TEX19, NPFFR2, TFR2, UCN2, FZD2, PRSS21, SOHLH2, KCNJ6, A4GNT, PCSK9, CRP, SLC26A6, IFNB1, LIME1, MCM5, EPHX4, BARX1, SCN9A, ATP8B3, TMEM244, CACNG5, EDIL3, UBD, CREB3L3, LAMA1, ZWINT, MX2, BASP1, H3C12, GPRIN1, SAXO5, HMX3, LIN28A, GARIN1B, AMDHD1, DEPDC1, BAALC, IGFBP6, PHLDB2, LUM, ZDHHC19, MMP19, LEMD1, CALU, MCM7, PPBP, NGB, ALPG, OR10A2, HELZ2, CMPK2, IFITM1, OR1Q1, OSM, CENPVL3, HOXD11, MARCKSL1, RMI2, APOBEC3G, NKAIN4, SNAI2, LYPD1, LRRC3, TMEM151A, RIMBP3C, LOXL3, C5orf34, DMRTC2, GABRQ, COX6B2, COL1A2, GNGT1, APELA, GAP43, TRIM59, KIR2DL4, PTGFRN, SYNDIG1, GBX2, GPNMB, CNGB1, PIMREG, SLC6A7, MYL7, LRP8, SGIP1, SKA3, INSRR, PIWIL1, ARL14EPL, FDX2, TLX2, ADAM19, MSN, FRMD5, CA2, CD70, AXDND1, C1QL4, IL12RB1, CLEC7A, KLHL35, RSPH6A, RTKN, LTO1, SERPINE1, ATP6V0D2, FZD6, CHST1, DDX43, KIF18A, PTPN7, TAC3, FAP, WDR87, ADRA1B, IGLL5, KLK14, CCIN, MET, RNFT2, RIMS2, LBHD2, SMIM38, TNFRSF4, FOXD2, MAGEA8, HMGA2, IL27, MYO1B, NETO1, CCR8, GDAP1L1, ARSJ, IFNG, VAX1, SHISAL1, RGS4, PKHD1, ACTL6A, FAM237A, C2orf80, ANKRD34B, PLSCR3, HOXA11, FLRT2, RFPL3, IFI44, CTHRC1, GPR84, TRIP13, CHRM5, NAGS, TM6SF2, DYNLT2, CABYR, STAT2, H4C13, FADS3, SATL1, TMEM200B, KIR3DL3, DUSP9, DSPP, PCDHGB1, CAPN12, PRELID3A, TPCN2, CDH18, TAS2R43, RBP1, MDGA1, ZPLD1, CT45A1, PTHLH, IFI44L, PKLR, TXNDC2, TEDC1, HHLA1, ERFE, THY1, MMP3, LY6K, ZBTB32, H2AC12, SERPINA4, UTS2, KCNJ10, TMEM202, VSX2, MAGEC2, NCAPH, MTBP, MB21D2, SGCZ, FCGR3B, CGB2, SP110, UBE2S, FKBP9, GFY, TAS2R38, HMMR, HNF1A, FLNA, MTHFD1L, OXCT2, FGFR4, VAV2, PI15, PNPLA5, ARTN, TUBB3, PDX1, NLRC5, CTSE, OR5M11, AFF2, MOB3B, LAYN, GRIN2D, CNTNAP5, BCAT1, OAS2, TMEM158, PSMB9, KIF4B, IL12RB2, PLA2G7, IBSP, COL1A1, RSAD2, ORM2, WNT7A, MYO10, NMB, DDIAS, HOXC10, ERFL, PHF24, CDR2L, NPY4R2, TMEM150B, FAT3, PSTPIP1, PLAG1, CEBPE, CHAT, SV2A, BTBD16, CDX1, CXCL10, DLGAP3, MAGEA9, SPP1, HPCA, PBK, OR1K1, MMP13, CCNE1, GPR156, CCDC38, PSORS1C1, CRYBB3, ELOVL3, PPP1R14C, GINS2, MYO1G, SKA1, OR10A3, DISP3, CCL7, KREMEN2, VWA5B2, PAEP, RAG1, CAMK2N2, DSG4, H1-3, BEND4, NANOG, SYT12, EQTN, FTHL17, ZIC2, CD19, FRG2B, SCUBE3, SOX14, NPIPB11, PTGER1, DCSTAMP, CCM2, BMP8A, CILP2, BRSK1, GJC1, SPMIP9, ADAMTS12, IFITM5, ADGRB1, TNFRSF25, HENMT1, THBS2, DKKL1, OTOG, SPDYE3, RAB32, JAKMIP1, GAGE2A, SLC16A8, TRIM34, BGLAP, ITGAV, RXFP1, C20orf141, GPRC5D, AIPL1, PRPH, TRPV3, CXCL13, DDX53, LCE1A, BUB1B, FANCI, TRIML2, APOBEC3H, SHISA7, BATF2, TROAP, TRPM2, IFNE, CD27, PLOD2, NLRP7, XKR9, NAA11, TRPC6, MND1, FBXL6, HAUS8, DDIT3, LKAAEAR1, LRRC17, PGLYRP2, PODNL1, H3C8, POSTN, LRFN4, OR6C2, IL11, NPBWR1, FCAR, C7orf33, GRM4, GZMA, RXFP3, HDAC10, ADA, H3-4, ALB, UBE2L6, OLIG2, HTR1D, PPP2R2B, ALX1, IL1B, RRM2, SLC35G5, ORC6, CLPSL1, GOLGA8B, TRAM2, PLEKHG4, NPNT, P4HA2, GJA3, SPDYA, MAGEA3, C4orf50, CCDC83, FAM24B, SLC25A2, CENPE, XKR5, CAMK4, CLEC6A, VEGFC, UCHL1, SLAMF9, HHIPL2, HAPLN1, SPZ1, DCBLD2, NICOL1, H1-4, ACOD1, GABRA5, SYNGR3, HES7, H4C11, AGAP6, FAM9B, MSANTD3, TBX20, ELFN2, TBX5, STK31, GUCA1A, SLC38A5, IL17REL, OR2L13, POM121L2, COL6A5, FADD, DKK1, CTAG2, RASGEF1A, TRAF1, PRC1, IL33R, IRS4, R3HDML, FOXA2, SLC5A11, COL2A1, NXNL2, CCNB1, BLK, SMIM24, EXOC3L4, EML5, TMEM130, IKBIP, BRCA1, ONECUT3, RAB31, SGO1, CLDN24, HTRA3, TLX3, PRAMEF17, NID1, DPEP2NB, TMEM235, RAC3, CLDN6, PNMA3, ZNF541, PARP14, OR1F1, ZNF695, CALHM1, SMCO2, RHEBL1, NOBOX, COL6A2, NT5E, TEX13B, POU5F1, H4C9, CDCA4, DSC1, PRDM13, COL5A3, ERVH48-1, TEX29, CSMD3, BARHL2, DAND5, CLDN14, HAUS7, RIGI, HROB, DDX60L, C1QTNF12, CHRNB3, STAR, STAT1, IFNL2, SLCO1B1, LELP1, CSPG4, PYY, PASD1, LRRD1, OXT, SHOC1, RHBDL1, CSMD2, GREM1, LYPD6, LUZP4, RLBP1, TMC7, H2AC19, LCE3E, SSTR3, NKX2-4, TBXT, TGM4, INHBA, CDC45, TSPAN10, TDO2, CCDC154, PRF1, FOXD4L1, SPINK6, GZMB, SEC16B, MAGEB1, EXO1, LRP12, CCDC14, ADAM8, CCNB2, CDC25B, OR51B5, PLAU, ZFP57, HOXD1, SP9, GHRH, ZAN, CYP27C1, SULT1E1, SULF1, NANOS2, TBC1D26, FOXC2, FCHO1, KCNK9, PCDH17, APOL1, CCNA2, NUTM2F, KLHL5, GBP5, ADGRB2, NPIPA2, GLDC, ICAM5, OLFML2B, ITGA6, IGSF23, CRYBA2, NKX2-1, PLOD1, MAGEL2, H2BC10, CT45A5, IDO2, CENPW, HERC5, UBE2T, ASIC4, CDH24, MAGEA4, ATP8A2, CTCFL, NUDT1, KCNH3, PRR11, LYPD8, SPOCD1, SLC5A12, SLAMF8, IFIH1, RNF212, AKR1C3, GLI1, TMEM239, OR6J1, FANCG, LAMB1, KISS1, RPL39L, H2BC6, LRRTM2, MKRN3, TRIM43, NKD2, PILRB, LAMP5, CEND1, AEBP1, NCAPD2, IRF9, SHANK1, RBFOX3, CD79A, FSD1, TEX15, OR10A6, SALL3, WNT10A, RDM1, NKX6-3, GPR19, SNAP25, PNMA5, COL7A1, SLC13A5, PSG9, CCBE1, SPANXD, E2F7, SLC28A3, NPIPA3, SDK2, IL40, TDRD15, SLC52A1, ITGB4, SORCS2, WNT2B, LGALS4, ITGA1, KANK4, CYP2W1, GJA1, CGB8, VCX3A, SLC26A5, FEN1, HOXB6, TBX2, GPR150, SERPINH1, CHRNA6, ACTL8, EGFL6, SYT16, DSCC1, GNRH1, CT83, RNF212B, H3C11, LHX5, ITGA3, RUMY1, PCDHB8, KCNAB3, SIGLEC15, FOXD3, OR4C6, CHSY3, SPATA31F1, KLRC2, FOXE3, APLP1, CHTF18, HDGFL1, TRABD2A, MEIOSIN, OR1J4, MPPED1, MCHR2, SPATA21, MAGEA10, UBE2C, SPIB, FEZ1, VCX, NKX6-1, IFNK, ITGAD, SOX11, CSH2, FAM241B, KLK5, SLC22A25, HOXD4, COL10A1, HAND1, AGTRAP, CCL11, LY6E, ZNF114, RHOF, NUF2, GAST, CCDC177, IL1RAPL2, CEP72, IFNA1, MFAP2, LOX, UGT2B17, KCNE4, GUCY1B1, VSTM5, HNF4A, NTM, NTMT2, DISP2, SNX10, LPCAT1, CCL5, OCSTAMP, TRIM73, COL8A1, OIP5, FGF4, SLC39A4, TRIM10, MAGEB2, DHDH, MMP11, DNMT3B, GPC2, TRHR, QSOX2, ERAS, FOXF2, HMX1, LCE1F, MAGEA12, CLEC18A, IFI35, MAGED4B, ITGB6, IFI6, MYT1, MYO3B, GDF6, ABCC5, SCO2, ZFR2, AKR1C8, ESPNL, MCM2, KIF2C, SLC30A3, POTEF, GALNT9, GARIN5B, KIF20A, LARGE2, MLNR, FERMT1, LHX9, POU5F2, PLSCR2, MMP8, PRSS53, AURKA, GPER1, MAP7D2, BGN, HAP1, VRTN, CLEC1B, PNLIPRP1, C19orf81, PCDHB9, LAX1, HMHB1, AQP9, FOXP3, BRIP1, SPANXB1, TCF15, NREP, MSI1, TMEM82, RELT, BST2, OR56A3, XPR1, USH1C, HOMER3, SPAG4, ACAN, RFPL2, CBS, P4HA1, CYP4F2, MAGEB17, CHST2, PKD2L1, SLC17A9, ADGRE2, NFILZ, PMEPA1, HTRA4, ENPP7, EIF5A2, CAGE1, CNBD1, USP18, MYO7A, TESMIN, RHBDL3, OTOF, F2RL3, BHMT, RTN4R, DLGAP5, H1-6, MRGBP, BFSP1, CXCL9, GPHA2, FAT1, FAM163B, H2BC8, H2AC11, IL13RA2, CFAP57, SHCBP1L, LOXL2, HTR3D, FST, CATSPERH, PIF1, PNPLA3, SLC6A5, KMO, BIRC5, MXRA5, CKS1B, TRIML1, ZBTB8B, FOXL2, LOC102724197, FPR2, EZHIP, C4orf51, KCNF1, OR56A1, MAGEA11, CBLN2, IFNL1, SIGLEC14, MAS1, TGFB1, NEUROG2, SPC25, MEPE, BLM, FOXG1, TMEM26, FCRL1, C9, AGRP, WFDC10B, EXT1, NKG7, MEX3A, DPEP1, PROCR, RASGRF1, KRT37, PSMA2, GATA4, NLGN4X, ANKLE1, CHST15, IGFBP1, ISM2, MAGEA2, S1PR5, BCL2L12, MIOX, NPHS1, TCP11, ANKRD63, KIF26B, GPR161, MAGEA6, OR56B4, RSPO4, RIPPLY2, CDCA8, STEAP1B, ALX3, TREM2, ANO1, HLA-DOB, TSKS, TRIB3, CLEC11A, TEX55, DOK3, DBX1, SLCO6A1, LCT, PIWIL2, PDGFRB, EEF1AKMT4, SLFN12L, SYT14, SST, LYPD4, FSIP2, TLL1, PPFIA1, PNLDC1, MEI1, NDE1, MIF, ADTRP, PLOD3, CA9, C1orf94, GABRG2, DDX60, SULT2A1, SPINDOC, CDK1, PLPPR1, H3C2, GDPD4, TPTE2, CSAG2, PPY, KNL1, ZNF469, CHKB, COL5A2, ITPKA, SPRR5, SCRN1, ALPP, EMILIN1, ZFP42, OR8A1, CCDC116, COL3A1, CCDC87, CBX2, SPSB4, CR1L, SPAG5, VEGFA, KHDC1L, OR2B6, RBM46, DCAF4L2, ABCG8, UGT1A4, ITGA11, SH2D2A, KIFC1, TM4SF19, CMTM1, SMC1B, ADD2, LCE2A, AMER2, ARHGAP11B, TAP1, C2CD4C, WDR54, NOTUM, RBPJL, BNC1, CCDC144A, MMP9, RTP3, COL6A3, TSBP1, NTN5, ACP5, GC, LRRC9, C18orf54, RAD51, KRTAP10-2, GNA12, PLA2G2F, SLC35G3, C2, TRIM74, SLC9A5, GTSF1L, USP17L1, CENPF, BLACAT1, MYBPHL, POU6F2, FCRLA, NLRP11, LYG2, NEK2, PLAUR, COX7B2, PCSK1N, MEIS3, AGAP5, REG3A, RGS20, CD300LF, PSG2, HMSD, ADGRD2, GAD2, CHST11, KRTAP4-1, H2BC11, TBC1D31, HOXB9, LRFN1, GDPD2, USP17L2, SLC7A11, HCN4, REC114, NEIL3, CRX, REG1A, SLC16A1, PLA2G2D, FBXO43, WDR76, BRCA2, NXPH2, TIGIT, SYNGR4, MAD2L1, SLC15A3, PILRA, SOX12, FCRL3, E2F1, EVX2, OR2H2, TAS2R46, MSC, TDRD5, ESM1, TMIGD1, AICDA, HLTF, IQCJ-SCHIP1, PAH, LHX1, C12orf75, H2BC12, OR51B4, FTCD, CALHM3, SLC22A31, UHRF1, MAGEC1, PATE2, RAI14, MTFR2, SLCO1A2, ELFN1, BUB1, NUP62CL, NKX2-2, FAM133A, FXYD5, ZIC4, CREG2, CXCL8, CDYL2, CNTNAP4, C11orf87, IRX4, LRRN4, TTK, OR2AT4, SMIM45, CPNE7, IDO1, PRR5-ARHGAP8, CCL25, STARD4, H2AC4, C20orf204, MC1R, MCM8, DMRTA2, AIFM3, TSPEAR, CATSPERQ, STARD6, LAPTM4B, TRIM71, CSAG3, KNTC1, H2AC14, PRR23A, LIPC, SLC1A6, PBX4, RFX8, SPNS1, SYCP2L, TINAG, NDRG1, SULT1A3, RTP4, MAST1, B4GALNT4, ITGAM, IL17C, CDH2, CPA6, ASCL4, MAP4K2, DSN1, SLC7A7, MAGED4, AIM2, MMP10, GJB7, SLC8A2, H2BW1, TMEM44, TMEM163, RASD2, KRTAP5-9, RAB3B, COL13A1, SPRED3, FSTL5, FOXS1, NOTO, EFCAB8, TPBG, OR7A5, CLRN3, OR4K2, LHX2, TNFRSF9, C16orf90, SLC2A6, KCNB2, GHSR, H3C3, CTSV, FAM163A, IER5L, GABRR1, FOXD1, HTR7, GAREM2, H4C12, CCNF, DLX2, MYO3A, RNASEH2A, ONECUT2, LTBP1, H3Y1, PROZ, RFLNB, KIF23, ITGA5, CAMK1G, CTLA4, GLRA3, CUZD1, TIGD3, GABRE, MROH2A, TACC3, BRICD5, COL17A1, LGALS1, EDDM13, IMPDH1, CNR2, ASPRV1, PLPPR5, HOXA7, COL27A1, GNG3, NRG1, NELL2, NECAB2, DTL, TMEM278, NMUR2, ADAMTS2, CHEK1, DRC9, IFIT3, GMNN, PCLAF, ATAD5, P3H2, H3C1, HOXD12, RIPOR3, TEX11, HSF2BP, KRTAP19-5, KNG1, C6orf141, GDNF, HOXC8, LRRC19, NTSR1, LCE1C, AZIN2, POU2F2, AHRR, PRIM2, ZIC1, COL11A1, TEX48, LHFPL5, XRCC2, EN1, FNDC11, IGFL2, MNX1, TMEM52B, COL26A1, CEP55, GREP1, FBLIM1, TPST1, APOH, ERCC6L, ASPM, ADAMDEC1, F2, P3H1, POLR2J2, JPH3, HOXC4, CDK6, HLA-B, DLX1, CPA5, CENPH, CGB5, RBP3, SLC25A32, ICOS, PTK7, WDR97, RHEX, ARPC1B, IRGM, RCOR2, SPANXC, PNMA6E, GABRA1, DNMT3L
Column: jcav16p2184s2.xlsx-Sheet1-Unnamed_1

Genes (413): MARCHF5, NCOA3, MIB2, BRD7, IFNA14, KDM5C, TP53, KDM4A, BRD4, RB1, ULK1, ACO1, SLC7A11, IDH1, TRIM26, USP35, G6PD, DECR1, DUOX2, MAP1LC3A, HIF1A, BACH1, IFNA16, FGF21, PHF21A, PRR5, ALOX15B, LPIN1, PARP2, HMGB1, HSPB1, IFNA5, SLC38A1, AGPAT3, FLT3, CLTRN, BAP1, PARP4, CISD2, ABCC5, IFNA8, KMT2D, LGMN, IFNA4, AKR1C2, FZD7, SENP1, CREB1, PPARA, PML, GOT1, STING1, PRDX6, CBS, MTDH, TMSB4Y, DUOX1, IFNA6, HSF1, LCE2C, MIB1, FURIN, USP11, PRKAA2, ACSL3, SOX2, IFNA10, FOXO4, PEX3, SCD, TP63, NFS1, PDK4, SELENOI, SMG9, CISD1, CA9, SRC, GPX4, DDR2, LONP1, TMBIM4, CISD3, AIFM2, CYB5R1, ATG16L1, PIR, OSBPL9, PLA2G6, ECH1, GABARAPL2, MDM2, TMSB4X, ALOX12, GSK3B, TFAM, GCH1, PRKCA, HRAS, SLC3A2, MTCH1, ATG5, ATG13, WWTR1, IL6, MLST8, LIG3, GDF15, MIOX, PARP6, AKT1S1, MYCN, SOCS1, ATG7, NFE2L2, PTPN6, NR1D1, ACOT1, AGPS, IFNA7, IDO1, KDM5A, CPEB1, TERT, ELOVL5, ATF2, RBMS1, PRDX1, AHCY, MAPK8, SIRT1, MUC1, ELAVL1, RICTOR, RPL8, LYRM1, ATG4D, ANO6, MAPK14, PEDS1, FNDC5, DNAJB6, MAPK1, PTPN18, AR, CDC25A, CYBB, ALOX5, SIAH2, ABCC1, ACVR1B, PEX10, GPAT4, MT1G, PEX2, IFNA2, PEBP1, MGST1, TYRO3, DPP4, LPCAT3, BCAT2, CYGB, AKR1C3, FAR1, NCOA4, MS4A15, HMOX1, FABP4, PARK7, PROK2, FADS1, NQO1, GJA1, CARS1, TRIM21, ZFP36, MAPKAP1, HILPDA, NEDD4L, KLF2, AMN, PTEN, ZEB1, PHKG2, YAP1, LCN2, ADAM23, GCLC, GABARAPL1, NF2, IDH2, TRIM46, ALOX15, SIRT3, GRIA3, NRAS, STK11, USP7, AEBP2, ALOXE3, CHP1, AKR1C1, EPAS1, MEF2C, PEX6, IFNA1, TXN, ULK2, ATF3, NEDD4, VDR, BEX1, TRIB2, SLC40A1, CIRBP, ATP5MC3, MTF1, PLIN2, CD82, FTMT, COX4I2, TOR2A, ARF6, JUN, SESN2, YTHDC2, PRKAA1, RRM2, NOX1, TSC1, DHODH, MMD, ATG3, SIRT6, MAPK3, ETV4, ACSF2, PARP14, HDDC3, BID, SUV39H1, ATM, NDRG1, ADAMTS13, PDSS2, ACSL1, TGFB1, TIMM9, CHAC1, DCAF7, QSOX1, TGFBR1, NOS2, WIPI1, EMC2, PARP3, PROM2, ACADSB, SNX4, IL1B, GSTM1, CP, CFL1, BECN1, SRSF9, FTH1, PPARD, MICU1, BRPF1, HCAR1, SIRT2, SLC1A5, CTSB, PANX2, LIFR, FTL, HSPA5, ISCU, ENPP2, SREBF1, SLC11A2, ENO3, PARP12, BRD3, MYB, KDM6B, PGRMC1, GSTZ1, HELLS, AQP3, PIK3CA, CAV1, SNX5, CDKN1A, TTPA, DPEP1, IREB2, IFNA17, CHMP1A, GLRX5, MAPK9, PPP1R13L, KIF20A, MFN2, RPTOR, NOX4, FH, FBXW7, PARP15, MTOR, KLHDC3, VDAC2, TFRC, PEX12, TNFAIP3, SCP2, INTS2, P4HB, CDH1, KDM3B, CREB5, NR4A1, PGD, ALDH3A2, MPC1, IFNA13, EGFR, FANCD2, CYP4F8, METTL14, IFNG, COPZ1, WIPI2, TF, GALNT14, CDCA3, CD44, AQP5, SLC39A7, SLC25A28, NR1D2, BRDT, GLS2, CHMP5, NOX5, CREB3, ACSL4, PARP1, SNCA, TIMP1, FXN, PAQR3, SMAD7, RELA, YY1AP1, TBK1, IFNA21, CDO1, CGAS, NOX3, PIEZO1, MAP3K11, CCDC6, SLC16A1, MDM4, EGLN2, VCP, PARP16, PPARG, TLR4, DAZAP1, MLLT1, CDKN2A, PARP11, PARP10, CS, SQSTM1, EZH2, SLC39A14, AQP8, TFR2, PARP9, SMPD1, EGR1, POR, KEAP1, OTUB1, POM121L12, ASAH2, TFAP2A, LAMP2, ATF4, KRAS, SAT1, STAT3, ABHD12, SREBF2, DLD, MAP3K14, ADIPOQ, CHMP6, CAMKK2, BRD2, PARP8, RARRES2, ALOX12B, PANX1, FADS2, NT5DC2, NUPR1, BMAL1, NR5A2
Column: jcav16p2184s2.xlsx-Sheet1-Unnamed_2

Paper: PMC12036106
